Paper: PMC12279300
Gene lists read by software from the paper's tables and supplementary files (Rummagene). Names were converted to human gene symbols, whatever the organism studied; row order is not kept.

Column: v1.xml-Table_2-ID
Genes (6): C2, C3, C4A, C5, C6, C7
